Source: Rummagene, which extracts columns of genes from supplementary tables. Genes are given as human symbols even where the study used another organism, and not in the table's order.

Genes (15): ELL, KRT1, CCT2, KIF21B, TCP1, PSMD11, ATP6V1C2, VCL, AHCY, KRT8, KIF5B, SRSF1, MACF1, PDIA3, EIF3H
Column: cddis2014304x3.doc-0-Abbreviations
Caption: Click here for additional data file

Paper: PMC4123095
